Paper: PMC8795530
Gene lists read by software from the paper's tables and supplementary files (Rummagene). Names were converted to human gene symbols, whatever the organism studied; row order is not kept.

Column: pjab-98-030.nxml--Gene_location
Genes (5): AFF2, C9orf72, DMPK, FMR1, HTT
